Paper: PMC7566920
Gene lists read by software from the paper's tables and supplementary files (Rummagene). Names were converted to human gene symbols, whatever the organism studied; row order is not kept.

Column: Table_4.XLSX-rbsurv-Gene_ID; fgene-11-568192.nxml--Gene_ID
Caption: Click here for additional data file
Genes (9): RPL28, EIF4A1, RPS19, OASL, EXOSC5, RPL13, RPL36A, RPS2, EEF1A2

Column: Table_1.XLSX-uniCox-id
Caption: regression analysis, and a total of 10 significant RBPs were identified (p < 0.05) (**Supplementary Table 1**)  Univariate cox regression analysis for the hub RBPs  Click here for additional data file
Genes (10): RPL36A, EEF1A2, RPL13, RPL28, EIF4A1, EXOSC5, OASL, RPL22L1, RPS2, RPS19
